Paper: PMC5297171
Source: Rummagene, which extracts columns of genes from supplementary tables. Genes are given as human symbols even where the study used another organism, and not in the table's order.

Column: 12915_2017_352_MOESM5_ESM.docx-0-Gene
Genes (31): ARSD, CD99, CES1, DDX3X, DDX3Y, EIF1AX, EIF1AY, EIF2S3, KDM5C, KDM5D, KDM6A, LTBP4, MAP7D2, MMP3, NLGN4Y, PCDH11Y, PRKX, PUDP, RPS4X, RPS4Y1, SLC25A6, SRY, TBL1Y, TMSB4Y, UBA1, USP9Y, UTY, ZBED1, ZFX, ZFY, ZRSR2

Column: 12915_2017_352_MOESM13_ESM.xlsx-Gene_Set-Unnamed_0
Genes (609): A2M, A2ML1, ABCA9, ABCD1, ABCF3, ACAA2, ACACB, ACADS, ACOT2, ACSF2, ACSL1, ACSL4, ACTA1, ACTG2, ADAMTS15, ADAMTS19, ADAMTSL4, ADH1B, ADIPOQ, ADIRF, AEBP1, AGPAT2, AGR2, AKIRIN2, AKR1C2, ALDH1L1, ALDH2, ALDOB, ALOX12B, ALOXE3, AMOTL1, AMPD3, ANGPTL1, ANKRD2, ANKRD30A, ANP32B, ANPEP, ANTXR1, ANXA5, ANXA6, AOX1, ARG1, ARL14, ARL8B, ARPP21, ARSD, ARSL, ASAH1, ASCL1, ASIC4, ASPRV1, ASTN1, ATG9B, ATOH8, ATP1A1, ATP1A2, ATP1B1, ATP5F1B, ATP5PD, ATP6V0E1, ATP6V1E1, AZGP1, B3GALT2, BCAP31, BCL6, BCO2, BEST2, BOK, BRI3, BTF3, C1QB, C1QC, C1R, C1S, C1orf198, C3, C6orf15, CADM3, CALCOCO1, CALR, CALU, CANX, CASQ2, CCDC3, CCL18, CCT2, CD248, CD36, CD59, CD63, CD68, CDC42EP3, CDH2, CDKN1C, CEBPA, CEBPZ, CES1, CFH, CFL2, CFLAR, CGN, CHCHD10, CHP1, CHRDL1, CIDEC, CILP, CIMIP2B, CIRBP, CLDN1, CLIP1, CLIP4, CLPTM1L, CLTB, CMTM5, COL12A1, COL17A1, COL23A1, COL6A3, CORO6, COX6A1, COX8A, CRCT1, CRISPLD2, CRYAB, CTIF, CTNNA1, CTSF, CTSK, CYB5A, CYBRD1, CYC1, CYP26B1, CYP2B6, CYP3A4, CYP3A5, CYP4B1, DAG1, DCXR, DDIT4L, DDR1, DDX3X, DEFA3, DEFB1, DEFB132, DERL1, DGAT2, DGKZ, DHCR24, DHRS3, DIAPH1, DKK1, DMPK, DOK5, DPP4, DPT, DPYSL3, DRD2, ECHS1, ECM1, EEF1B2, EEF2, EGFL6, EIF1AX, EIF2S3, EIF3D, EIF3I, EIF4H, ELN, ENG, EPB41L4B, ERCC6L, ERRFI1, ETFB, EWSR1, EZR, F3, FABP3, FABP4, FAM107A, FASN, FBLN2, FBLN5, FBXO32, FCN3, FGB, FGFBP2, FHL1, FHL2, FKBP5, FLG2, FN1, FOXL2, FOXO1, FOXO3, FRZB, FSHB, FSTL1, FTH1, FXR2, FYN, FZD4, GABARAPL1, GALNT15, GAS1, GBE1, GDF5, GEMIN8, GHRH, GHRL, GLUL, GNAI1, GNS, GPAM, GPATCH8, GPBAR1, GPC3, GPD1L, GPI, GPNMB, GPR17, GPX1, GPX3, GPX4, GRINA, GSTM1, GSTP1, GTF2IRD1, GYG2, GYS1, H2BC21, HADHA, HADHB, HAT1, HBA1, HBA2, HDAC4, HEPH, HGS, HIPK2, HMGCS1, HMGCS2, HMGN2, HNRNPA1, HNRNPK, HOPX, HOXA11, HOXD11, HPGD, HRCT1, HSD17B14, HSD3B1, HSP90AA1, HSP90AB1, HSP90B1, HSPA5, HTRA1, IDO1, IGF2R, IGFBP3, IGFBP5, IGSF10, IK, IL18, IL37, INHBB, INPP5K, IRS2, ISM1, ISOC2, ITGA7, ITGAV, ITGB1, KANK1, KCNIP2, KDM5C, KDM6A, KLF15, KLF9, KLHDC7A, KLHL21, KLK11, KPLCE, KPRP, KRT23, LAD1, LAMA2, LAMB1, LAMC1, LAMP1, LCE1A, LCE1B, LCE1C, LCE1D, LCE1E, LCE1F, LCE2A, LCE2B, LCE2C, LCE2D, LCE5A, LCE6A, LDHB, LEFTY2, LEP, LIPE, LMCD1, LPIN1, LPL, LRRC47, LRRFIP1, LSS, LTBP1, LY6G6C, LYVE1, MANF, MAOB, MAP1LC3C, MAP2K1, MAP7D2, MARCHF1, MASP1, MAST2, MDH1, MED15, MED25, METRNL, MFAP5, MFGE8, MGLL, MLXIPL, MMP14, MMP2, MMP9, MRAP, MRPS18A, MT-CYB, MT-ND6, MT1A, MT1E, MT3, MTHFD1, MTPN, MYEOV, MYH14, MYH6, MYO18B, MYO1C, MYOT, MYOZ2, NAA10, NAA20, NACA, NAGLU, NAP1L1, NCAM1, NCCRP1, NCMAP, NCOA1, NDUFB9, NEXN, NFIC, NFKBIA, NID1, NMB, NMT2, NNAT, NPAS2, NPPB, NR1D1, NUCLEOLIN, OFD1, OGDH, OLIG2, ORMDL3, OSBPL9, OSR1, OSR2, P4HA1, P4HB, PALLD, PALMD, PAPLN, PAX6, PCIF1, PCNT, PCOLCE2, PDIA3, PDIA4, PDIA6, PDK4, PDLIM1, PEA15, PER1, PFDN6, PGM3, PGRMC1, PHB2, PHLDA3, PID1, PIGT, PIK3IP1, PIK3R1, PLA1A, PLA2G2A, PLA2G6, PLAAT3, PLCD3, PLEK2, PLEKHA7, PLIN1, PLIN2, PLIN4, PLIN5, PLP2, PMP22, PNPLA2, PNPLA4, POLD2, POLR3GL, POPDC1, POPDC2, POR, POSTN, PPIB, PPL, PPP6C, PRADC1, PRDX1, PRDX2, PRDX6, PREB, PRELP, PRG4, PRKAR2B, PRKX, PRODH, PRPF8, PRR13, PRR4, PRRX1, PRSS8, PRXL2A, PSMA7, PSMB1, PSMB2, PSMB3, PSMB4, PSMC1, PSMC4, PSMD3, PSMD6, PSMD8, PZP, RAMP1, RAMP2, RASSF4, RBBP7, RBM3, RBM8A, RBP4, RBPMS2, REEP6, REN, RENBP, RERE, RETREG1, RETSAT, RIDA, RIPOR2, RNASE7, RNF157, RPL10, RPL14, RPL26, RPL5, RPL7A, RPL8, RPLP0, RPN2, RPS18, RPS2, RPS23, RPS25, RPS4X, RPS5, RPS6, RPS7, RSL1D1, S100B, S1PR1, SAA4, SALL1, SBDS, SBSN, SCARA5, SCARB2, SCD, SDCBP2, SDHA, SERPING1, SF3A3, SGCD, SH3BGR, SH3PXD2A, SIX2, SLC1A3, SLC22A5, SLC25A1, SLC25A18, SLC25A3, SLC25A48, SLC29A1, SLC29A2, SLC29A4, SLC2A4, SLC35C1, SLC46A2, SLC5A6, SLC6A6, SLC7A1, SLC7A10, SLC7A4, SLC7A8, SMAD9, SMC1A, SMPX, SNCG, SOCS1, SOD3, SPAG9, SPCS1, SPOCK1, SPSB1, SRA1, SRPX, SSR3, STAM, STARD7, STAT5A, STS, SVEP1, SYAP1, SYT8, TAF7, TALDO1, TASL, TAX1BP1, TBC1D8, TBL3, TBX15, TCP1, TFRC, TGFB3, TGFBR3, TGM2, TIMP2, TIMP4, TM7SF2, TMBIM1, TMEM135, TNS3, TNS4, TPD52L1, TPRG1, TRARG1, TRIM55, TSC22D3, TSPAN4, TSPAN8, TSPYL2, TUBA1B, TUBA3D, TUBA4A, TUBB, TUBB4B, TUBB6, TUBG1, TWIST2, TXLNG, TXNIP, TYROBP, UBA1, UBC, UBQLN1, ULK1, URAD, USP54, VASN, VAT1, VCL, VEZF1, VSIG4, VSTM2L, VTI1B, WBP2, WDR1, WFDC5, XG, XIRP2, XPO1, XRCC6, YBX1, YIF1A, YPEL3, YWHAQ, ZFAND5, ZFX, ZNF385A, ZRSR2

Column: 12915_2017_352_MOESM13_ESM.xlsx-Diseases-Unnamed_8
Genes (203): A2M, A2ML1, ABCD1, ACACB, ACADS, ACSL4, ACTA1, ACTG2, ADAMTSL4, ADIPOQ, AGPAT2, AKR1C2, ALDH2, ALDOB, ALOX12B, ALOXE3, AMPD3, ANTXR1, ANXA5, ARG1, ARSL, ASAH1, ASCL1, ATP1A2, BCAP31, BCL6, C1R, C1S, C3, CALR, CASQ2, CD36, CD59, CDKN1C, CEBPA, CFH, CFL2, CHCHD10, CHRDL1, CIDEC, CLDN1, CLIP1, COL12A1, COL17A1, COL6A3, COX6A1, CRYAB, CTNNA1, CTSF, CTSK, CYB5A, CYC1, CYP26B1, CYP2B6, CYP3A4, CYP3A5, DAG1, DCXR, DDR1, DDX3X, DHCR24, DIAPH1, DKK1, DMPK, DPYSL3, DRD2, ECHS1, ECM1, EEF2, EIF1AX, ELN, ENG, ERCC6L, ETFB, EWSR1, FBLN5, FCN3, FGB, FHL1, FN1, FOXL2, FOXO1, FSHB, FTH1, FZD4, GAS1, GBE1, GDF5, GHRH, GLUL, GNS, GPC3, GPD1L, GPI, GPX1, GPX4, GSTM1, GYS1, HADHA, HBA2, HDAC4, HMGCS2, HNRNPA1, HNRNPK, HOXA11, HPGD, HTRA1, ITGA7, KANK1, KDM5C, KDM6A, LAMA2, LAMB1, LDHB, LEFTY2, LEP, LIPE, LPIN1, LPL, LSS, MANF, MAP2K1, MASP1, MED25, MFAP5, MMP2, MMP9, MRAP, MT-CYB, MT-ND6, MTHFD1, MYH14, MYH6, MYO18B, MYO1C, MYOT, MYOZ2, NAA10, NAGLU, NAP1L1, NEXN, NFKBIA, OFD1, OGDH, P4HB, PALLD, PAX6, PCNT, PGM3, PHB2, PIGT, PIK3R1, PLA2G6, PLIN1, PMP22, PNPLA2, PNPLA4, POR, POSTN, PPIB, PRG4, PRODH, PRPF8, PRR4, PRRX1, RBM8A, RBP4, REN, RETREG1, RIPOR2, RPL10, RPL26, RPL5, RPS7, SALL1, SBDS, SCARB2, SDHA, SERPING1, SGCD, SLC1A3, SLC25A1, SLC25A3, SLC2A4, SLC35C1, SLC7A1, SMAD9, SMC1A, SMPX, SRA1, STS, TALDO1, TBC1D8, TBX15, TGFB3, TSPYL2, TUBA4A, TUBB, TUBG1, TWIST2, TYROBP, UBA1, VCL

Column: 12915_2017_352_MOESM17_ESM.csv--Gene
Genes (298): ABCB5, ACP3, ACSM3, ADAMTS19, ADAMTSL5, ADRB3, AGRP, ALOX12, ALX4, AMD1, ANGPTL5, ANO7, ARX, ASIP, AUTS2, BAMBI, CALCA, CALHM4, CASP5, CASP8, CCDC17, CCNA2, CDH26, CDHR3, CDHR4, CDK15, CFAP157, CGB7, CHRNA2, CHST13, CHST5, CHST7, CLSTN2, COLEC12, CPNE4, CPZ, CREB3L4, CRYGD, CST5, CST9, CTNNA2, CTNNBL1, CX3CL1, CYP2B6, CYP3A7, CYP4Z1, DENND2B, DIO3, DNA2, DRGX, DSG4, DUSP5, DUSP8, EDN3, EFNA2, EGR1, EMX2, ESR1, FABP9, FOS, FOSB, FOXA1, FOXL2, FOXL2NB, FRMD7, FSHB, GABRP, GAS2L2, GFRA4, GGACT, GHRH, GLI2, GNRHR, GPR161, GPRC5D, GREB1, GRIN3B, GRP, GSTM5, GYG2, HAVCR1, HOXA10, HOXA11, HOXB13, HOXC5, HOXD10, HOXD9, HS3ST5, IFNA2, IGFBP5, IGSF10, IRX1, ISLR, KATNBL1, KCNA2, KCNG1, KCNRG, KLHDC8A, KLHL13, KLK2, KLK3, KLK4, KPNA2, KRT25, KRT26, KRT27, KRT28, KRT3, KRT31, KRT32, KRT33A, KRT33B, KRT34, KRT35, KRT36, KRT37, KRT38, KRT39, KRT71, KRT74, KRT75, KRT81, KRT82, KRT83, KRT84, KRT85, KRT86, KRTAP1-1, KRTAP1-3, KRTAP1-5, KRTAP10-1, KRTAP10-10, KRTAP10-11, KRTAP10-12, KRTAP10-2, KRTAP10-3, KRTAP10-5, KRTAP10-6, KRTAP10-7, KRTAP10-8, KRTAP10-9, KRTAP11-1, KRTAP12-1, KRTAP12-2, KRTAP12-3, KRTAP13-1, KRTAP13-2, KRTAP16-1, KRTAP17-1, KRTAP19-1, KRTAP19-3, KRTAP19-5, KRTAP2-1, KRTAP2-2, KRTAP2-3, KRTAP24-1, KRTAP26-1, KRTAP3-1, KRTAP3-2, KRTAP3-3, KRTAP4-1, KRTAP4-11, KRTAP4-12, KRTAP4-2, KRTAP4-3, KRTAP4-4, KRTAP4-5, KRTAP4-7, KRTAP4-8, KRTAP4-9, KRTAP6-1, KRTAP8-1, KRTAP9-2, KRTAP9-3, KRTAP9-4, KRTAP9-8, KRTAP9-9, LCE3A, LCE3D, LCN10, LEFTY2, LHX9, LINGO2, LMX1B, LPAR4, LRRC15, LRRC17, MASP1, MATN1, MCC, MESP1, MEX3A, MICOS10, MKX, MMP11, MSMB, MSX1, MYH4, NBL1, NEFH, NEGR1, NEURL2, NFATC4, NKX3-1, NR4A2, NRBP1, NRK, NXNL2, OBSL1, OR10H1, OR51E2, OVGP1, OXTR, PAEP, PAGE4, PAPPA2, PATE1, PBX1, PDE11A, PGR, PLXNA2, PMEL, POTEG, POTEH, PRAC1, PRLH, PRLR, PROK1, PRPF31, PTGER3, PWWP3B, PZP, RAP2C, RASL11B, RAX, RBP1, RDH11, RERG, RLN1, RP1, RPGR, RRBP1, RSPO1, S100A3, SAMD1, SCGB1D4, SCGB2A1, SEMG1, SEMG2, SERBP1, SERTM1, SFRP1, SFRP4, SIGLEC11, SLC30A4, SLC34A1, SLC37A3, SLC45A3, SLC5A2, SLITRK3, SNCAIP, SNRK, SNTN, SOX4, SOX7, SP5, SP8, SPDEF, ST13, STEAP2, STRA6, SULF2, SWT1, SYTL4, TARBP1, TCEAL4, TCF23, TCHH, TGM4, TIPE3, TMEM114, TMEM200B, TMEM212, TNFSF15, TRPM8, TSHB, TSHZ3, TTC6, UNC5CL, USP43, USP5, USP8, UTS2, VLDLR, WFIKKN2, WT1, ZNF350, ZNF613

Column: 12915_2017_352_MOESM14_ESM.xlsx-Gene_Set-Unnamed_0
Genes (516): ACTA2, ADA, ADAM11, ADAMTS1, ADAMTS9, AGAP2, AGL, ALDH1A1, ALDH3B2, ALDOA, ALOX15B, AMELY, AMER2, ANG, ANGPT2, ANGPTL4, ANGPTL7, AP2M1, APLP2, APOBEC2, APOC1, APOD, APOE, APOL4, ARHGEF25, ARID5A, ASB15, ASMTL, ASPN, ATN1, ATP1B3, ATP2A1, ATP5F1A, ATRAID, AVP, AWAT2, B3GAT1, BAG3, BCAM, BCAS1, BHLHE40, BIN1, BIRC5, BPIFB2, BTBD6, C16orf89, CADPS, CALCA, CALCB, CALD1, CALHM4, CALML3, CARTPT, CASKIN1, CASQ1, CAV1, CAV2, CCDC69, CCL19, CCL2, CCL20, CCN5, CD14, CD99, CDH20, CDK2AP2, CDKN1A, CEBPD, CELA3A, CELA3B, CEND1, CFD, CHGA, CHGB, CHI3L1, CKM, CLCA2, CLCF1, CLCN4, CLDN5, CLPS, CLU, CNN1, CNN3, CNOT8, COL1A1, COL1A2, COL6A2, COMP, COPS9, CORIN, CPAMD8, CPE, CPLX3, CPNE9, CPQ, CRABP2, CSF3, CSRP1, CSRP2, CST3, CST6, CT45A6, CTRB1, CTXN3, CUX2, CXCL14, DAZ1, DAZ2, DAZ3, DAZ4, DBI, DBNDD1, DCD, DCN, DCTD, DDN, DDX43, DDX5, DEPP1, DES, DHRS7C, DLG4, DNAJA4, DNAJB1, DNM1, DSG4, DSTN, ECRG4, EDN3, EEF1A2, EFNA1, EGR1, ELOVL3, EMC10, EMP1, ENO1, ENO3, EPHX1, F2RL3, FABP9, FADS1, FADS2, FAXDC2, FBLN1, FBP2, FBXO2, FEM1A, FGFBP1, FHL5, FLNA, FLNC, FMOD, FOLR1, FOS, FOSL1, FTL, FUCA1, FXYD1, GADD45B, GADD45G, GAP43, GAPDH, GAS6, GFRA3, GGT7, GIP, GIT1, GJA1, GJA4, GJB2, GJB6, GPD1, GPR15LG, GPR4, GPRC5A, GPRC5B, GPRC5D, GPX2, GREB1L, GRP, GSDMC, GSTM5, GTPBP6, H1-2, HAO2, HEPHL1, HILPDA, HLA-DRB5, HMOX1, HP, HSD11B1, HSD17B2, HSPA1B, HSPA6, HSPB1, HSPD1, HSPE1, HSPH1, IDH2, IFITM2, IFITM3, IGFBP4, IGFBP6, IGFBP7, IL1R1, IL33, IL33R, IL3RA, IL4R, IL6, INPP5J, IP6K3, IRAG1, IRAK1, IRX3, ISYNA1, ITM2A, ITM2B, ITPKA, JUN, KCNE4, KCNIP3, KCNS3, KIF1A, KIF1C, KIF5A, KLK6, KRT13, KRT16, KRT17, KRT25, KRT26, KRT27, KRT28, KRT31, KRT32, KRT33A, KRT33B, KRT34, KRT35, KRT39, KRT6A, KRT6B, KRT6C, KRT71, KRT74, KRT75, KRT79, KRT81, KRT82, KRT83, KRT85, KRT86, KRTAP1-1, KRTAP1-3, KRTAP10-10, KRTAP10-3, KRTAP10-5, KRTAP11-1, KRTAP12-1, KRTAP12-2, KRTAP16-1, KRTAP17-1, KRTAP19-5, KRTAP2-1, KRTAP2-2, KRTAP2-3, KRTAP2-4, KRTAP26-1, KRTAP3-1, KRTAP3-2, KRTAP3-3, KRTAP4-12, KRTAP4-2, KRTAP4-3, KRTAP4-4, KRTAP4-5, KRTAP4-6, KRTAP4-7, KRTAP4-8, KRTAP4-9, KRTAP9-3, KRTAP9-4, KRTAP9-8, KRTAP9-9, LAMA5, LDHA, LDLR, LGALS3BP, LIF, LMAN1L, LMOD1, LRRC20, LSMEM1, LTBP4, LUM, LY6H, LYG2, MAFF, MAP3K10, MAPK8IP2, MAPKAPK2, MARCKSL1, MAT2A, MFAP4, MIMS2, MKNK2, MLKL, MMP3, MPZ, MPZL2, MRGPRF, MRPL18, MT-ND3, MT1M, MT1X, MT2A, MTSS2, MUCL1, MYBPC2, MYBPH, MYH1, MYH11, MYH2, MYL1, MYL11, MYL4, MYL9, MYOC, NAB2, NALF2, NANOS2, NELL2, NME4, NOS3, NOTCH3, NOTCH4, NOX5, NPC1L1, NPY2R, NQO1, OLFML3, OOEP, OPRD1, OTOS, OXT, OXTR, P2RX1, PCDH11Y, PDE6A, PDPN, PDZRN4, PFKP, PGAM1, PGK1, PGM1, PIP, PITX3, PKIA, PKIG, PKM, PLA2G1B, PLAUR, PLCXD1, PLEKHM2, PLN, PM20D1, PNLIP, PNP, PPP1R14C, PPP1R27, PPP2R3B, PRKAR1A, PRL, PRM1, PRM2, PROCR, PROK1, PRR9, PRSS1, PRSS3, PSORS1C2, PTGDS, PTGFR, PTK2B, PVALB, RAB38, RAI2, RALGDS, RASD1, RBP7, RCAN2, RGCC, RGS5, RHCG, RIMS3, RORB, ROS1, RPL9, RPRML, RPS12, RPS3A, RPS4Y2, RPS8, RXFP2, S100A11, S100A16, S100A2, S100A3, S100A4, S100A6, S100A7, S100A8, S100A9, SAA1, SAA2, SACK1A, SAT1, SBF1, SBNO2, SDF2L1, SELE, SELENOW, SEMA3F, SERPINA5, SERPINB3, SERPINB4, SERPINF1, SERPINH1, SFN, SFRP2, SFRP4, SHANK1, SHISA4, SIGIRR, SLC25A5, SLC25A6, SLCO4A1, SLITRK4, SMCO1, SMOC2, SMTN, SNN, SOCS3, SOD2, SOX9, SPINT2, SPP1, SPRR1A, SPRR1B, SPRR2A, SPRR3, SPRR4, SREBF1, SST, STC1, STEAP4, STIP1, STMN2, STOM, SYCN, SYNDIG1L, SYNM, SYNPO2, SYP, TAC1, TAGLN, TAGLN2, TCEA3, TCEAL4, TCHH, TCIRG1, TEAD4, TESC, TGFBI, THBD, THBS4, THRSP, TKT, TLE5, TM4SF1, TMCC2, TMEM38A, TMEM59L, TNFRSF10D, TNFRSF12A, TNFRSF1A, TNK2, TNNC2, TNNT3, TPI1, TPM1, TPM2, TPPP3, TPSAB1, TSHB, TSPAN1, TSPAN5, TSPY2, TUBA1A, TUBAL3, TUBB2B, TXN, UGT2B11, ULK3, UQCRQ, VAMP5, VEGFA, VGF, VSIG8, XBP1, YBX3, ZBED1, ZFAND2A, ZFP36

Column: 12915_2017_352_MOESM14_ESM.xlsx-Diseases-Unnamed_8
Genes (131): ACTA2, ADA, AGL, ALDOA, ANG, ANGPTL4, APOE, APOL4, ATN1, ATP2A1, ATP5F1A, AVP, BAG3, BCAM, BIN1, CALML3, CARTPT, CASQ1, CAV1, CCL2, CDKN1A, CFD, CHI3L1, CLCF1, COL1A1, COL1A2, COL6A2, COMP, CORIN, CST3, DCN, DES, DNAJB1, DNM1, DSG4, EDN3, EEF1A2, ENO3, EPHX1, FBLN1, FHL5, FLNA, FLNC, FOLR1, FTL, FUCA1, GIP, GJA1, GJB2, GJB6, GPD1, HMOX1, HP, HSD11B1, HSPB1, HSPD1, IDH2, IFITM3, IGFBP7, IL33R, IL6, ISYNA1, ITM2B, KIF1A, KIF1C, KIF5A, KRT13, KRT16, KRT17, KRT25, KRT6A, KRT6B, KRT6C, KRT71, KRT74, KRT75, KRT81, LDHA, LDLR, LIF, LTBP4, MMP3, MPZ, MPZL2, MT-ND3, MYH11, MYH2, MYL11, MYL4, MYOC, NAB2, NOTCH3, P2RX1, PDE6A, PGK1, PGM1, PITX3, PKM, PLN, PNLIP, PNP, PRKAR1A, PRSS1, RXFP2, S100A4, SAA1, SAT1, SBF1, SERPINF1, SERPINH1, SMOC2, SOD2, SOX9, SPINT2, STOM, SYP, TCIRG1, TGFBI, THBD, TKT, TNFRSF1A, TNK2, TNNT3, TPI1, TPM1, TPM2, TSHB, TUBA1A, TUBB2B, UQCRQ, VEGFA
